Paper: PMC8770643
Gene lists read by software from the paper's tables and supplementary files (Rummagene). Names were converted to human gene symbols, whatever the organism studied; row order is not kept.

Column: 41467_2022_28020_MOESM3_ESM.xlsx-S1_Table-Gene
Caption: Supplementary Data 1
Genes (100): SH2D1A BCL6B ROBO4 TIE1 GZMB PALMD MMRN1 COL3A1 MYCT1 MMRN2 CAVIN2 ADGRL4 KDR VWF HDC CLEC14A CSF3R PTPRB CD6 TRAT1 KLRD1 IL21R PLXNA2 CDH5 KIR3DL1 XCL1 FCRL2 CEACAM3 MS4A1 CD209 SHANK3 GREM1 TEK SPIB VEPH1 COL6A1 GNLY DIPK2B ESAM FOXP3 COL1A1 GZMA PNOC CD84 DCN PGF EDN1 COL6A2 HECW2 APLN CD3G XCL2 CD8A FCGR3B CTSW ACVRL1 SIGLEC5 PTGER4 TCL1A TAGLN PTPRC TPSB2 PRF1 TBX21 EOMES KIR3DL2 CPA3 BLK SHE KLRK1 LAG3 NKG7 MS4A2 FCAR CD3E PAMR1 MS4A4A S100A12 CD3D BMP6 FPR1 HHIP KIR2DL3 HSD11B1 CCL13 KLRB1 CD8B FAM124B CD68 TPSAB1 BMX ESM1 CD19 NCR1 EMCN CD244 TNFRSF17 GZMH PEAR1 CD163
